Source: Rummagene, which extracts columns of genes from supplementary tables. Genes are given as human symbols even where the study used another organism, and not in the table's order.

Genes (6): SLC6A3, MAP2, GAPDH, TH, SCN5A, NFASC
Column: 41598_2017_Article_11028.nxml--Gene
Caption: the graph pad prism software. Details of the primers used is given in Table **1**  List and details of primers used for relative gene analysis by qRT-PCR in pre- and post- induction human Mesenchymal Stem CellsGAPDHNestinNFMAP2Tuj1THNgn2Pitx3DATKv4.2SCN5A

Paper: PMC5583182
